Paper: PMC12173923
Source: Rummagene, which extracts columns of genes from supplementary tables. Genes are given as human symbols even where the study used another organism, and not in the table's order.

Column: Table1.xlsx-Data_Extraction-Gene_s_Identified
Genes (24): LHCGR, GNRH1, ZSWIM7, NOTCH2, NR5A1, NUP107, CYP19A1, LHB, AR, GDF9, GNAS, MRPS22, FSHB, INSR, CYP17A1, BMP15, CYP21A2, NOBOX, TP63, CLPP, FSHR, FMR1, STAG3, POR

Column: Table2.docx-0-Ensembl_ID
Genes (27): BLM, INSR, CLPP, FST, HSD17B1, SPIDR, FSHR, STAR, POLG, NOBOX, IGF1, CYP19A1, GDF9, FIGLA, TP63, POR, STAG3, BMP15, NUP107, AR, MSH4, LHCGR, PPARG, MRPS22, GNAS, CYP17A1, NR5A1
